Source: Rummagene, which extracts columns of genes from supplementary tables. Genes are given as human symbols even where the study used another organism, and not in the table's order.

Genes (13): CCL17, CCL21, CCL22, CCL25, CCL4, CCL5, CXCL10, CXCL11, CXCL12, CXCL9, FOXP3, IL10, IL2
Column: v1.xml-Table_1-Comparisonparameter

Paper: PMC3581082
